Paper: PMC5873983
Gene lists read by software from the paper's tables and supplementary files (Rummagene). Names were converted to human gene symbols, whatever the organism studied; row order is not kept.

Column: v1.xml-Table_3-Gene; v1.xml-Table_5-Gene
Genes (13): SHMT1 TCN2 MTHFD1 FOLR2 MTRR BHMT FOLR1 TYMS MTR MTHFR AS3MT SLC46A1 SLC19A1
